Paper: PMC6305672
Gene lists read by software from the paper's tables and supplementary files (Rummagene). Names were converted to human gene symbols, whatever the organism studied; row order is not kept.

Column: MGG3-6-1168-s001.docx-1-SUFU
Caption: >15 reads with an average of 50 reads in these families (Supporting Information Table **S1**)  Click here for additional data file
Genes (30): ARRB2, CHD3, CHD4, DNMT1, GLI1, GLI2, GLI3, GLIS3, HDAC1, HDAC2, HMGA1, KDM1A, LAMTOR3, LGALS3, MTA2, PIAS1, PTCH1, PTCH2, RBBP4, RBBP7, RBPJ, RNF19A, SAP18, SAP30, SMO, STK36, UBC, ULK4, ZNF219, ZNF747

Column: MGG3-6-1168-s001.docx-1-RCOR1
Caption: >15 reads with an average of 50 reads in these families (Supporting Information Table **S1**)  Click here for additional data file
Genes (28): AHSA1, ARRB2, CCNB1, CDC37, CDK1, HIPK2, HSP90AA1, NOTCH1, OBI1, PPP5C, PSMC1, PSMC2, PSMC4, PSMC6, PSMD12, PSMD13, PSMD14, PSMD2, PSMD3, PSMD4, PSMD6, PSMD8, RAD23A, SIN3A, STIL, STIP1, SUGT1, YAP1

Column: MGG3-6-1168-s001.docx-1-GPC3
Caption: >15 reads with an average of 50 reads in these families (Supporting Information Table **S1**)  Click here for additional data file
Genes (26): ANAPC11, BMP2, BMP4, BMPR1A, BUB1B, CAV1, CCNA2, CDC16, CDC20, CDC25C, CDK2, DHH, FZR1, GRK2, IHH, KIF7, LATS1, LATS2, MAD2L1, NEDD4, NEDD4L, PTHLH, RB1, SHH, SMURF1, TEAD1

Column: MGG3-6-1168-s001.docx-1-CDKN1B
Caption: >15 reads with an average of 50 reads in these families (Supporting Information Table **S1**)  Click here for additional data file
Genes (29): ANAPC4, BTRC, BUB3, CCNA1, CCNE2, CDC25A, CDC27, CDKN1A, CHEK1, CHEK2, CSNK1G1, DERL1, DERL2, DISP1, FBXW11, FOXA1, GAS1, HHAT, HHIP, LRP2, LRPAP1, MAP2K1, PLK1, PRKCD, PRKX, PTTG1, WNT3A, WNT7A, ZIC2

Column: MGG3-6-1168-s001.docx-1-WNT4
Caption: >15 reads with an average of 50 reads in these families (Supporting Information Table **S1**)  Click here for additional data file
Genes (29): CCNE1, CSNK1A1, CSNK1A1L, CSNK1D, CSNK1E, CSNK1G2, CSNK1G3, GSK3B, PRKACA, PRKACB, PRKACG, PSMD7, RAB23, WNT1, WNT10A, WNT10B, WNT11, WNT16, WNT2, WNT2B, WNT3, WNT5A, WNT5B, WNT6, WNT7B, WNT8A, WNT8B, WNT9A, WNT9B

Column: MGG3-6-1168-s001.docx-2-ABCB11
Caption: >15 reads with an average of 50 reads in these families (Supporting Information Table **S1**)  Click here for additional data file
Genes (18): ALK, APC, ATM, AXIN2, BAP1, BLM, BMPR1A, BRCA1, BRCA2, BRIP1, BUB1B, CBL, CDC73, CDH1, CDK4, CDKN1B, CDKN2A, CEBPA

Column: MGG3-6-1168-s001.docx-2-FANCG
Caption: >15 reads with an average of 50 reads in these families (Supporting Information Table **S1**)  Click here for additional data file
Genes (18): FH, FLCN, GATA2, GBA1, GJB2, GPC3, HFE, HMBS, HRAS, ITK, KIT, MAX, MEN1, MET, MLH1, MSH2, MSH6, MTAP

Column: MGG3-6-1168-s001.docx-2-RECQL4
Caption: >15 reads with an average of 50 reads in these families (Supporting Information Table **S1**)  Click here for additional data file
Genes (17): RET, RHBDF2, RUNX1, SBDS, SDHA, SDHAF2, SDHB, SDHC, SDHD, SERPINA1, SH2D1A, SLC25A13, SMAD4, SMARCA4, SMARCB1, SMARCE1, SOS1

Column: MGG3-6-1168-s001.docx-2-CHEK2
Caption: >15 reads with an average of 50 reads in these families (Supporting Information Table **S1**)  Click here for additional data file
Genes (18): COL7A1, CYLD, DDB2, DICER1, DIS3L2, DKC1, DOCK8, EGFR, ELANE, ERCC2, ERCC3, ERCC4, ERCC5, EXT1, EXT2, FAH, FANCA, FANCC

Column: MGG3-6-1168-s001.docx-2-MUTYH
Caption: >15 reads with an average of 50 reads in these families (Supporting Information Table **S1**)  Click here for additional data file
Genes (18): NBN, NF1, NF2, PALB2, PDGFRA, PHOX2B, PMS2, POLD1, POLE, POLH, PRKAR1A, PRSS1, PTCH1, PTEN, PTPN11, RAD51C, RAD51D, RB1

Column: MGG3-6-1168-s001.docx-2-SRY
Caption: >15 reads with an average of 50 reads in these families (Supporting Information Table **S1**)  Click here for additional data file
Genes (16): STAT3, STK11, SUFU, TERT, TGFBR1, TMEM127, TP53, TSC1, TSC2, UROD, VHL, WAS, WRN, WT1, XPA, XPC
